Source: Rummagene, which extracts columns of genes from supplementary tables. Genes are given as human symbols even where the study used another organism, and not in the table's order.

Genes (68): ADCY5, AP1S1, ARAP1, ARVCF, BCAN, CASQ2, CDKAL1, CHI3L2, CHST11, CNTNAP5, COL25A1, CSPG5, CYTH3, DAB1, DARS1, DCDC2, DENND2C, DIS3, DLG2, DNAH11, DSCAM, EEIG2, EPB41, ESR1, FCHSD2, GLCCI1, GRM3, HAPLN2, HDAC10, HECW1, INVS, IQGAP2, JAKMIP2, KIRREL3, KLF12, LPIN1, MAB21L3, MAPK10, MAPKAP1, MICAL3, NTN4, NYAP2, OLFM3, OPCML, PDP1, PI15, PKHD1, PPP2R2B, PRDM15, PSMA1, PTGFRN, PTPN22, RANBP3L, SENP1, SIAE, SLC22A15, SNTB1, SORT1, SRSF4, STK32B, SYCP1, TAFA5, TESC, TRABD, UMAD1, VANGL1, WIPF2, ZNF37A
Column: 41598_2020_66791_MOESM11_ESM.xlsx-Sheet1-Unnamed_7
Caption: Supplementary Table S6

Paper: PMC7311463
